Paper: PMC8802510
Source: Rummagene, which extracts columns of genes from supplementary tables. Genes are given as human symbols even where the study used another organism, and not in the table's order.

Column: 12935_2021_2176_MOESM6_ESM.xlsx-Figure_4-Unnamed_4; 12935_2021_2176_MOESM6_ESM.xlsx-Figure_4-Unnamed_10
Caption: the basis the protocols of Trizol reagent (Invitrogen), the total RNA was extracted from HCT11**6**  Additional file 6: Table S3. The sequences of FISH probes targeted LINC00665 and miR-138-5p were listed
Genes (8): AHDC1 ANK1 CNOT6L FOXC1 KLF11 SIN3A SMG1 THRAP3
